Paper: PMC13813643
Source: Rummagene, which extracts columns of genes from supplementary tables. Genes are given as human symbols even where the study used another organism, and not in the table's order.

Column: 40246_2026_1036_MOESM1_ESM.docx-1-Overlapping_up-_and_downregulated_DEGs
Genes (17): CALN1, SLC44A5, SLX1A, CRYBB2, RRAD, FBF1, FCN1, CDKN1C, CCER2, NRG1, F8A3, NUP85, ONECUT2, ADGRA2, STEAP4, GPM6A, SLFN13
